Paper: PMC10710408
Gene lists read by software from the paper's tables and supplementary files (Rummagene). Names were converted to human gene symbols, whatever the organism studied; row order is not kept.

Column: 41467_2023_43988_MOESM4_ESM.xlsx-Supplementary_Fig_4a-Unnamed_6
Caption: Source Data
Genes (18): NFKB1, NR4A1, STAT3, XBP1, RUNX3, STAT5A, BCL6, IRF4, EOMES, FOXO1, HIF1A, BATF, TBX21, FOXP1, TOX, YY1, PRDM1, JUN
